Paper: PMC7396582
Gene lists read by software from the paper's tables and supplementary files (Rummagene). Names were converted to human gene symbols, whatever the organism studied; row order is not kept.

Column: Table_1.xlsx-Table_S1-gene_name; Table_1.xlsx-Table_S2-gene_name
Caption: Click here for additional data file
Genes (1452): AAK1, AARS1, ABAT, ABCB8, ABCB9, ABCD2, ABCD3, ABCE1, ABHD12, ABHD16A, ABI1, ABLIM1, ABR, ACACA, ACAD9, ACADL, ACADVL, ACAT1, ACAT2, ACLY, ACO1, ACO2, ACOT1, ACOT2, ACOT7, ACOT9, ACSBG1, ACSL3, ACSL6, ACSS2, ACTN1, ACTN2, ACTN4, ACTR1A, ACTR1B, ACTR2, ACTR3, ACTR3B, ACYP2, ADAM23, ADAP1, ADCY9, ADD1, ADD2, ADD3, ADGRB2, ADGRG1, ADGRL1, ADGRL3, ADK, ADPRH, ADRM1, ADSS2, AFDN, AFG3L2, AGAP2, AGAP3, AGK, AGPAT4, AHCYL1, AHCYL2, AHSA1, AIFM1, AIMP2, AK1, AK3, AK4, AK5, AKAP5, AKAP7, AKR1A1, AKR1B1, AKR1B10, AKR7A2, AKT3, ALDH1B1, ALDH1L1, ALDH1L2, ALDH2, ALDH3A2, ALDH4A1, ALDH5A1, ALDH6A1, ALDH9A1, ALDOA, ALDOC, ALG2, AMPD2, AMPD3, AMPH, ANK2, ANK3, ANKS1B, ANXA11, ANXA2, ANXA3, ANXA4, ANXA5, ANXA6, ANXA7, AP1M1, AP2A1, AP2A2, AP2B1, AP2M1, AP2S1, AP3B2, AP3D1, APBA1, APC, API5, APOE, APP, APPL1, AQP4, ARAF, ARCN1, ARF3, ARF4, ARF5, ARFGAP1, ARFGEF1, ARFGEF3, ARHGAP1, ARHGAP12, ARHGAP21, ARHGAP23, ARHGAP35, ARHGAP39, ARHGAP44, ARHGAP5, ARHGDIA, ARHGEF12, ARHGEF2, ARHGEF7, ARL8A, ARL8B, ARMC1, ARMC6, ARPC1A, ARPC2, ARPC3, ARPC4, ARPC5, ASL, ASRGL1, ATAT1, ATG7, ATIC, ATL1, ATL2, ATP1A1, ATP1A2, ATP1A3, ATP1B1, ATP1B2, ATP2A2, ATP2B1, ATP2B2, ATP2B3, ATP2B4, ATP2C1, ATP5F1A, ATP5F1B, ATP5F1C, ATP5F1E, ATP5MF, ATP5MG, ATP5PB, ATP5PD, ATP5PO, ATP6AP1, ATP6V0A1, ATP6V0D1, ATP6V1A, ATP6V1B2, ATP6V1C1, ATP6V1D, ATP6V1E1, ATP6V1G2, ATP6V1H, ATP8A1, ATXN10, ATXN2L, AUH, AVL9, BAIAP2, BASP1, BCAN, BCAP31, BCAT1, BCL2L13, BDH1, BEGAIN, BIN1, BLMH, BRSK1, BSG, BSN, BTBD17, BZW1, C1QBP, C1QTNF4, C2CD2L, CA2, CAB39L, CACNA1B, CACNA1E, CACNB3, CACNG8, CACYBP, CADM2, CADM3, CADPS, CALM1, CALR, CAMK2A, CAMK2B, CAMK2D, CAMK2G, CAMK4, CAMKK1, CAMKK2, CAMKV, CAMLG, CAMSAP2, CAMSAP3, CAND1, CANX, CAP1, CAP2, CAPZA2, CAPZB, CARM1, CARMIL1, CARS1, CASK, CASKIN1, CAT, CBS, CBX5, CCDC177, CCDC51, CCDC88A, CCDC93, CCT2, CCT3, CCT4, CCT5, CCT6A, CCT7, CCT8, CD200, CDC37, CDC42, CDC42BPB, CDH10, CDIPT, CDK5, CDS2, CELF2, CEND1, CENPV, CEP170B, CERS6, CERT1, CFL1, CFL2, CHCHD3, CHKB, CHORDC1, CIRBP, CKAP4, CKAP5, CKB, CKMT1B, CLASP1, CLASP2, CLCN3, CLDN11, CLIC1, CLIC4, CLIP1, CLIP2, CLPTM1, CLSTN1, CLTA, CLTC, CLU, CMAS, CMPK1, CNDP2, CNKSR2, CNN3, CNOT1, CNP, CNRIP1, CNTN1, CNTNAP1, COPA, COPB1, COPB2, COPE, COPG2, COPS2, COPS4, CORO1A, CORO1C, CORO7, COTL1, COX4I1, COX5B, COX6B1, COX7A2L, COXFA4, CPE, CPNE4, CPNE6, CPNE7, CRMP1, CRYM, CRYZL1, CS, CSDE1, CSE1L, CSK, CSNK1A1, CSNK1E, CSNK2A1, CSPG4, CST3, CSTB, CSTF1, CTBP1, CTNNA2, CTNNB1, CTNND1, CTNND2, CTSD, CTTN, CTTNBP2, CUL2, CUL3, CUL4A, CUL5, CXADR, CYB5R1, CYC1, CYFIP1, CYFIP2, CYLD, CYP46A1, CYP51A1, CYRIA, CYRIB, DAG1, DAGLA, DARS1, DBN1, DBNL, DBT, DCLK1, DCLK2, DCTN1, DCTN2, DCTN3, DCTN5, DCX, DDAH1, DDAH2, DDX1, DDX17, DDX3X, DDX5, DGKH, DGKI, DGKZ, DHCR7, DHX15, DHX9, DLAT, DLD, DLG1, DLG2, DLG3, DLG4, DLGAP1, DLGAP3, DLGAP4, DLST, DMXL2, DNAJA2, DNAJA3, DNAJB11, DNAJC11, DNAJC6, DNM1, DNM1L, DNM2, DNM3, DNPEP, DOCK9, DPP3, DPP6, DPP7, DPYSL2, DPYSL3, DPYSL4, DPYSL5, DRG1, DRG2, DSG1, DSP, DST, DSTN, DTNA, DUSP3, DYNC1H1, DYNC1I1, DYNC1I2, DYNC1LI1, DYNC1LI2, DZIP3, EDC4, EEA1, EEF1A2, EEF1B2, EEF1D, EEF1G, EEF2, EHD1, EHD3, EIF2S1, EIF2S2, EIF2S3, EIF3A, EIF3B, EIF3C, EIF3H, EIF3I, EIF3J, EIF3K, EIF3L, EIF4A1, EIF4A2, EIF4A3, EIF4G1, EIF4G2, EIF4G3, EIF5A, ELAVL1, ELMO2, ELP1, EMC2, EML1, ENAH, ENO2, EPB41L1, EPB41L2, EPB41L3, EPHA4, EPM2AIP1, EPRS1, EPS8, ERAP1, ERC1, ERC2, ERLIN1, ERMP1, ETFA, ETFB, ETFDH, EVL, EXOC1, EXOC3, EXOC4, EXOC5, EXOC6, EXOC8, EZR, FABP5, FABP7, FAF2, FAM120A, FARP1, FARSA, FASN, FASTKD4, FBXO41, FERMT2, FGB, FH, FHIP1B, FKBP1A, FKBP4, FKBP8, FLNA, FLNC, FLOT1, FLOT2, FN1, FNBP1, FSCN1, FSD1, FUBP3, FYN, GAA, GABBR1, GABBR2, GABRA1, GABRA5, GAD2, GAK, GALNT2, GANAB, GAP43, GAPVD1, GART, GBE1, GCDH, GDA, GDAP1, GDAP1L1, GDI1, GDI2, GFAP, GFOD1, GGT7, GIGYF2, GIPC1, GIT1, GJA1, GLOD4, GLS, GLUD1, GLUL, GMDS, GMFB, GMPS, GNA11, GNA13, GNAI2, GNAO1, GNAQ, GNAS, GNAZ, GNB1, GNB5, GOT1, GOT2, GPC1, GPCPD1, GPD1, GPD1L, GPD2, GPHN, GPI, GPM6A, GPR158, GPRC5B, GPS1, GPX4, GRB2, GRIA1, GRIA2, GRIA3, GRIN1, GRIN2A, GRIN2B, GRIP1, GRK2, GRM1, GRM3, GRM5, GSK3A, GSK3B, GSN, GSPT1, GSTM1, GSTM3, GSTM5, GUCY1B1, H1-0, H1-2, H4C2, HACD3, HADHA, HADHB, HAGH, HAPLN1, HARS1, HBB, HBS1L, HCN2, HDAC2, HDAC6, HDGF, HDGFL3, HDLBP, HERC1, HGS, HINT1, HIP1, HIP1R, HK1, HMGCS1, HNRNPA0, HNRNPA1, HNRNPA2B1, HNRNPA3, HNRNPAB, HNRNPD, HNRNPDL, HNRNPF, HNRNPH1, HNRNPK, HNRNPL, HNRNPM, HNRNPR, HNRNPU, HNRNPUL2, HOMER1, HP1BP3, HPCA, HRAS, HSD17B10, HSD17B4, HSP90AB1, HSP90B1, HSPA12A, HSPA4, HSPA4L, HSPA5, HSPA8, HSPA9, HSPD1, HSPH1, HUWE1, HYOU1, IARS1, IARS2, ICAM5, IDH1, IDH2, IDH3A, IDH3B, IDH3G, IGH, IGSF8, ILF3, ILK, IMMT, IMPACT, IMPDH1, INA, IPO4, IPO5, IPO7, IPO9, IQGAP2, IQSEC1, IQSEC2, ITGAV, ITPA, ITPR1, ITSN1, ITSN2, IVD, JPH1, JUP, KALRN, KARS1, KBTBD11, KCNAB2, KCND2, KCNQ2, KHDRBS1, KHSRP, KIF1A, KIF21A, KIF21B, KIF2A, KIF3A, KIF3B, KIF5B, KIF5C, KIT, KLC1, KLC2, KLC4, KPNB1, KRAS, KTN1, L1CAM, LAMB2, LAMP1, LANCL1, LANCL2, LARP1, LARP4B, LARS1, LASP1, LDHA, LDHB, LETM1, LGI1, LIMD2, LIN7C, LLGL1, LMAN1, LMNA, LMNB1, LMNB2, LMO7, LONP1, LRBA, LRP1, LRPPRC, LRRC47, LRRC7, LSAMP, LTA4H, LUC7L, LYPLA2, MACF1, MADD, MAG, MAGI2, MAOA, MAOB, MAP1A, MAP1B, MAP1S, MAP2, MAP2K1, MAP2K4, MAP3K5, MAP4, MAP4K4, MAP6, MAPK1, MAPK8IP3, MAPRE2, MAPRE3, MAPT, MARK1, MARK2, MARK3, MARK4, MAT2A, MATR3, MBD3, MBP, MCCC1, MCCC2, MCU, MDH1, MDH2, ME1, MICU3, MINK1, MLF2, MOG, MPP2, MPRIP, MPST, MRI1, MRPS9, MSN, MTA2, MTCH1, MTCH2, MTCL3, MTDH, MTHFD1, MTHFD1L, MTMR1, MTMR9, MTOR, MTPN, MTSS2, MTX2, MYEF2, MYH10, MYH14, MYH9, MYL6, MYO18A, MYO5A, MYO6, NAA15, NADK2, NANS, NAPA, NAPB, NAPG, NARS1, NAV1, NAV3, NCAM1, NCAM2, NCAN, NCDN, NCEH1, NCK2, NCKAP1, NCLN, NDRG2, NDRG3, NDUFA10, NDUFA2, NDUFA7, NDUFA9, NDUFB7, NDUFB8, NDUFS1, NDUFS2, NDUFS3, NDUFS7, NDUFS8, NDUFV1, NDUFV2, NEBL, NECAP1, NEDD4, NEDD4L, NEFH, NEFL, NEFM, NEGR1, NEO1, NF1, NFASC, NHERF1, NID2, NIPSNAP1, NIPSNAP2, NLGN3, NME1, NNT, NOMO1, NONO, NOVA2, NPEPPS, NPM1, NPTN, NPTX1, NPTXR, NRBP2, NRCAM, NRGN, NRP2, NRXN3, NSF, NSFL1C, NT5DC3, NUDC, NUDCD3, NUDT10, NUMA1, OAT, OGA, OGDH, OGDHL, OLA1, OLFM1, OMG, OPA1, OPCML, OSBPL2, OSBPL8, OTUB1, OXCT1, OXR1, P4HB, PA2G4, PABPC1, PACS1, PACSIN1, PACSIN2, PAFAH1B1, PAIP1, PAK1, PALM2AKAP2, PARK7, PARP1, PC, PCBP2, PCCA, PCDH1, PCDH10, PCK2, PCLO, PCMT1, PCYOX1, PDCD6IP, PDE1A, PDE1B, PDE2A, PDHB, PDHX, PDIA3, PDIA4, PDIA6, PDPR, PDXP, PEA15, PEBP1, PEPD, PFKL, PFKM, PFKP, PFN1, PFN2, PGAM1, PGAP1, PGK1, PGLS, PGM1, PGM2, PGM2L1, PGM3, PHACTR1, PHB1, PHB2, PHF24, PHGDH, PHPT1, PHYHIP, PHYHIPL, PI4K2A, PI4KA, PIK3C3, PIN1, PIP4K2A, PIP4K2B, PIP5K1C, PITHD1, PITPNA, PITPNM1, PITPNM2, PITRM1, PKM, PKN1, PKP4, PLAA, PLCB1, PLCL1, PLD3, PLEC, PLLP, PLP1, PLPP3, PLPPR4, PLS3, PLXNA1, PLXNA4, PLXNB1, PLXNB2, PMPCA, PNP, PNPLA8, PNPO, POR, PPFIA2, PPFIA3, PPIA, PPIB, PPID, PPIF, PPM1A, PPM1E, PPM1G, PPM1H, PPP1CB, PPP1R12A, PPP1R21, PPP1R7, PPP1R9A, PPP1R9B, PPP2R1A, PPP2R2A, PPP2R5A, PPP2R5E, PPP3CA, PPP3CB, PPP3R1, PPP5C, PPP6R3, PPT1, PRAF2, PRDX2, PRDX5, PRDX6, PREP, PREPL, PRICKLE2, PRKACA, PRKAR1A, PRKAR2A, PRKAR2B, PRKCA, PRKCB, PRKCE, PRKCG, PRMT5, PRNP, PRPF19, PRPF8, PRPS1, PRPSAP2, PRR36, PRRT2, PSAT1, PSD, PSD3, PSMA3, PSMB5, PSMC1, PSMC2, PSMC3, PSMC4, PSMC5, PSMC6, PSMD1, PSMD11, PSMD12, PSMD13, PSMD14, PSMD2, PSMD3, PSMD4, PSMD6, PSMD8, PSME2, PSPC1, PTBP2, PTK2, PTK2B, PTPA, PTPN11, PTPN23, PTPRD, PTPRF, PTPRS, PTPRZ1, PURA, PURB, PYGB, PYGM, QDPR, RAB10, RAB11B, RAB14, RAB18, RAB1A, RAB2A, RAB3A, RAB3B, RAB3C, RAB3GAP1, RAB5B, RAB5C, RAB6B, RAB7A, RABEP1, RABGAP1, RABGGTA, RAC1, RACK1, RAF1, RALA, RAN, RANBP2, RANBP3, RANBP6, RANBP9, RANGAP1, RAP1GAP, RAP1GAP2, RAP1GDS1, RAPGEF2, RAPGEF4, RAPH1, RARS1, RASA1, RASAL1, RASAL2, RASGRP1, RB1CC1, RBBP4, RBM14, RBM39, RBMX, RCN1, RDH14, REEP1, REEP5, REM2, RETSAT, RGS6, RGS7BP, RHEB, RHOA, RHOG, RIC8A, RIMS1, RIPOR1, RLBP1, RNF14, RNH1, RNPEP, RO60, ROBO1, ROCK2, ROGDI, RPH3A, RPL10, RPL11, RPL12, RPL13A, RPL15, RPL18, RPL19, RPL23, RPL24, RPL29, RPL3, RPL32, RPL34, RPL36A, RPL4, RPL5, RPL7, RPL8, RPLP0, RPN1, RPN2, RPS11, RPS12, RPS13, RPS16, RPS2, RPS23, RPS27A, RPS3, RPS3A, RPS4X, RPS5, RPS6, RPS7, RPS8, RPSA, RRAS2, RRBP1, RTN1, RTN3, RTN4, RUFY3, RUVBL2, RYR2, SACM1L, SAMM50, SAR1A, SARM1, SBF1, SCAI, SCAMP1, SCAMP5, SCARB2, SCCPDH, SCFD1, SCN2A, SCRIB, SCRN1, SDCBP, SDHA, SDHB, SEC13, SEC14L2, SEC22B, SEC23A, SEC23IP, SEC24A, SEC24C, SEC31A, SEC61A2, SEC61B, SEPTIN11, SEPTIN3, SEPTIN4, SEPTIN5, SEPTIN6, SEPTIN7, SEPTIN8, SEPTIN9, SERBP1, SESTD1, SFPQ, SFXN1, SFXN3, SFXN5, SGIP1, SGSM1, SH3GL1, SH3GL2, SH3GL3, SH3GLB1, SH3GLB2, SHANK1, SHANK2, SHANK3, SHISA6, SHISA7, SHTN1, SIPA1L3, SIRPA, SIRT2, SKIC8, SLC12A2, SLC12A5, SLC15A2, SLC17A7, SLC1A2, SLC1A3, SLC1A4, SLC24A2, SLC24A3, SLC25A1, SLC25A11, SLC25A12, SLC25A18, SLC25A20, SLC25A29, SLC25A3, SLC25A4, SLC25A46, SLC25A5, SLC2A3, SLC30A9, SLC32A1, SLC3A2, SLC4A4, SLC6A11, SLC6A17, SLC7A5, SLC8A1, SLC8A2, SLC9A6, SLCO1C1, SLK, SMARCA4, SMC1A, SMC3, SMPD3, SNAP25, SNAP91, SND1, SNPH, SNRNP200, SNRNP70, SNU13, SNX1, SNX2, SNX27, SNX3, SNX6, SPTAN1, SPTB, SPTBN1, SPTBN2, SPTBN4, SRC, SRCIN1, SRGAP2, SRGAP3, SRI, SRRM2, SRSF1, SRSF3, SRSF5, ST13, STAM, STIP1, STMN3, STOML2, STRN, STT3A, STX12, STX1A, STX1B, STX6, STX7, STXBP1, STXBP5, STXBP6, SUB1, SUCLA2, SUCLG1, SUGP2, SV2A, SV2B, SYN1, SYN2, SYNCRIP, SYNGAP1, SYNGR1, SYNGR3, SYNJ1, SYNPO, SYP, SYT1, TAGLN2, TAGLN3, TALDO1, TANC1, TANC2, TAOK1, TAOK2, TARDBP, TARS1, TBC1D10B, TBC1D24, TBC1D9B, TBCD, TCP1, TCP11L1, TECR, TENM2, TES, TF, TFG, TFRC, THY1, TIMM44, TIMM50, TJP1, TKT, TLN1, TLN2, TMED10, TMED2, TMEFF1, TMEM11, TMEM126A, TMEM160, TNC, TNIK, TNPO3, TNR, TOM1L2, TOMM34, TOMM40, TOMM70, TPP2, TPPP, TRAF3, TRAP1, TRAPPC3, TRAPPC9, TRIM2, TRIM28, TRIO, TRNT1, TSG101, TST, TTC39C, TTC9, TTYH3, TUBA4A, TUBB, TUBB3, TUBB4A, TUFM, TWF1, TXNL1, U2AF2, UBA1, UBA5, UBE2D2, UBE2K, UBE2M, UBE2N, UBE2O, UBE3A, UBE4B, UBR4, UBXN6, UCHL1, UGGT1, UGP2, UNC13A, UQCRC1, UQCRC2, UQCRFS1, USO1, USP10, USP14, USP15, USP32, USP47, USP5, USP7, USP9X, VAPA, VAPB, VARS1, VAT1, VBP1, VCL, VCP, VCPIP1, VDAC1, VDAC2, VDAC3, VIM, VMP1, VPS13D, VPS18, VPS26A, VPS26B, VPS29, VPS35, VPS41, VPS45, VPS53, WARS1, WASF1, WASF3, WBP2, WDR1, WDR13, WDR37, WDR47, WDR7, WFS1, WNK2, XPNPEP1, XPO1, XPO5, XPO7, YARS1, YKT6, YWHAB, YWHAE, YWHAG, YWHAH, YWHAQ, YWHAZ, ZC2HC1A, ZC3H15, ZYG11B

Column: Table_1.xlsx-S2_by_Average_top3_7_FC_2-gene_name
Caption: Click here for additional data file
Genes (388): AAK1, AARS1, ABR, ACAD9, ACAT1, ACLY, ACO2, ACTN2, ACTR2, ACTR3, ACTR3B, ADD1, ADD2, AHSA1, AK1, ALDH1B1, ALDOA, ALDOC, AMPH, ANK2, ANKS1B, ANXA5, AP2A1, AP2A2, AP2M1, AP2S1, AP3D1, APP, AQP4, ARF3, ARFGAP1, ARHGAP35, ARPC1A, ARPC2, ARPC3, ASL, ATP1A1, ATP1A2, ATP1A3, ATP1B1, ATP1B2, ATP2A2, ATP2B1, ATP2B2, ATP2B4, ATP5F1A, ATP5F1B, ATP5F1C, ATP5PB, ATP6V0A1, ATP6V1A, ATP6V1B2, ATP6V1C1, ATP6V1E1, ATP6V1G2, ATP6V1H, BCAN, BIN1, BSN, CADPS, CALR, CAMK2A, CAMK2B, CAND1, CANX, CAP1, CAPZB, CCT2, CCT3, CCT4, CCT5, CCT6A, CCT7, CCT8, CFL1, CFL2, CKB, CKMT1B, CLIP2, CLTC, CNN3, CNP, CNTN1, CNTNAP1, CORO1A, COTL1, COX6B1, CPNE6, CRMP1, CRYM, CS, CTBP1, CTTN, CYFIP1, CYFIP2, CYRIB, DBN1, DBT, DCLK1, DCLK2, DCTN1, DLAT, DLG2, DNAJA2, DNM1, DNM1L, DPP3, DPP6, DPYSL2, DPYSL3, DPYSL5, DYNC1H1, DYNC1I2, EEF1A2, EEF1G, EEF2, EHD3, EIF3I, ENO2, EPB41L1, EPB41L2, EPB41L3, EPRS1, ERC2, EZR, FABP7, FASN, FH, FKBP1A, FSCN1, GANAB, GAP43, GDA, GDI1, GDI2, GFAP, GIT1, GJA1, GLS, GLUD1, GLUL, GNAO1, GNAQ, GNB1, GOT2, GPI, GRIN1, GRM1, GSTM1, H4C2, HADHA, HINT1, HIP1R, HK1, HNRNPA0, HNRNPA1, HNRNPA2B1, HNRNPA3, HNRNPH1, HNRNPK, HNRNPL, HNRNPM, HNRNPU, HP1BP3, HSP90AB1, HSP90B1, HSPA12A, HSPA4, HSPA4L, HSPA5, HSPA8, HSPA9, HSPD1, HSPH1, HYOU1, ICAM5, IDH1, IDH3A, IDH3B, IDH3G, IGSF8, IMMT, INA, IVD, KIF2A, KPNB1, KTN1, LASP1, LDHA, LDHB, LETM1, LIMD2, LMNB1, LRP1, LRPPRC, LSAMP, MACF1, MAP1A, MAP1B, MAP2, MAP4, MAP6, MAPK1, MAPT, MATR3, MBP, MDH1, MDH2, MOG, MTCH2, MTCL3, MTHFD1, MYH10, MYH9, MYO5A, NANS, NAPB, NCAM1, NCAN, NCDN, NCKAP1, NDUFA2, NDUFA9, NDUFS1, NDUFS7, NEFH, NEFL, NEFM, NIPSNAP1, NONO, NPEPPS, NPM1, NPTN, NRGN, NRXN3, NSF, OGDH, OMG, OXCT1, P4HB, PABPC1, PACS1, PACSIN1, PCLO, PDHX, PDIA3, PDIA6, PDXP, PFKL, PFKM, PFKP, PFN2, PGK1, PHACTR1, PHB1, PHB2, PHF24, PITPNA, PKM, PLEC, PLP1, PNP, POR, PPFIA2, PPFIA3, PPIA, PPM1E, PPP1R9B, PPP2R1A, PPP2R2A, PPP3CA, PPP3R1, PRKAR1A, PRKAR2A, PRKCA, PRKCB, PRKCE, PRKCG, PRMT5, PRNP, PRPF19, PSD3, PSMC6, PSMD11, PSMD3, PSME2, PTPN11, PYGB, RAB10, RAB11B, RAC1, RACK1, RARS1, RNF14, RNPEP, RPL15, RPL32, RPL34, RPL4, RPL5, RPL8, RPS2, RPS27A, RPS3, RPS3A, RPS4X, RTN1, RTN3, RTN4, RUFY3, SCAMP5, SCN2A, SCRN1, SDHA, SEPTIN11, SEPTIN5, SEPTIN7, SFXN1, SFXN5, SLC12A5, SLC17A7, SLC1A2, SLC1A3, SLC25A11, SLC25A12, SLC25A3, SLC25A4, SLC25A5, SLC3A2, SLC4A4, SLC8A2, SNAP25, SNAP91, SPTAN1, SPTBN1, SPTBN2, SRCIN1, SRGAP2, STX1A, STXBP1, SUCLA2, SUCLG1, SV2A, SV2B, SYN1, SYN2, SYNGAP1, SYNGR3, SYNJ1, SYNPO, SYP, SYT1, TAGLN3, TALDO1, TARS1, TCP1, TECR, THY1, TKT, TNC, TOMM70, TST, TTYH3, TUBA4A, TUBB, TUBB3, UBA1, UBE2N, UCHL1, UQCRC1, UQCRC2, USP5, VAPA, VCP, VDAC1, VDAC2, VDAC3, VIM, WASF1, WDR1, WDR7, XPNPEP1, YWHAB, YWHAE, YWHAG, YWHAH, YWHAQ, YWHAZ
